Paper: PMC5904692
Gene lists read by software from the paper's tables and supplementary files (Rummagene). Names were converted to human gene symbols, whatever the organism studied; row order is not kept.

Column: PHY2-6-e13677.nxml--Cytokine_pg_mL
Genes (9): CALCA CCL2 IL10 IL4 IL1A IL17A IL6 IL5 TNF
